Paper: PMC9257971
Source: Rummagene, which extracts columns of genes from supplementary tables. Genes are given as human symbols even where the study used another organism, and not in the table's order.

Column: Supplementary_Data3.xlsx-Sheet_1-Table_SIII_Venn_diagrams_of_HNSCC_and_ferroptosis_markers
Caption: markers and validated markers that are associated with DEGs using the Interacti-Venn website (interactivenn.net/; **Table SIII**)  Venn diagrams of HNSCC and ferroptosis markers
Genes (1085): TSBP1, HDAC9, IRF8, PHF23, WNT11, RIGI, SYCP2, DNAJC5G, ETNK2, LAMB3, LY6K, CXCL11, IGSF3, NKX2-8, ANXA9, LRRC58, GNGT1, CELF2, SPRR3, LGALSL, BCAS4, RNF183, ENPP2, IKZF1, LRG1, LRRC4, XG, COL11A1, ZNF608, CD79A, IL1B, NEB, ADTRP, PLP1, TBC1D8B, PCDHB16, MYO10, CSTF2T, SLC7A4, SFRP2, TGFBI, PSG6, KBTBD8, CYP26A1, GREM1, SLC9B1, PTPRK, TMEM40, S100A14, PCDHB9, CEACAM6, LMNB1, MAMDC2, IRX3, CSTB, TMEM181, BTNL9, OLFML1, EFNA1, ZFY, IRX5, DAPP1, PPFIA1, AQP11, CCDC102B, SPAG1, SLC1A2, SLPI, CTSC, DTNA, RGS5, GNG4, EBI3, GABRA3, PHLDA1, STOM, PEG3, TTC29, QPCT, ANGPTL1, GARIN1B, DGAT2, SMTNL1, RLN2, PITX1, RUNX1, COL3A1, TNNC1, MMP3, AKR1B10, APP, PCSK5, SERPINA5, NOP53, LIFR, LOX, RORB, ZFYVE16, CRMP1, PRSS27, PPME1, GYPC, FAXC, IYD, CAB39L, MYH7, HMGB3, JAZF1, IFI44L, GALNT12, NRG2, RIOK3, CLTB, SLC47A2, CCN4, HLTF, SIX1, BRME1, KLHL6, ICAM3, RAB11FIP1, NMB, CLEC4D, MYCL, ALDH1A3, NID2, ANO1, SHMT1, RFTN1, TPM1, CFD, PI16, IFIT2, MYOC, KRT77, HOMER3, LCE2C, GSC, ECT2, ACKR1, DLX6, SYNPO2L, SERPINH1, KCNE3, P2RY6, ZC3H7B, ARG1, RAB39B, NDST4, CFAP44, HOXC9, ASPM, LINGO1, NREP, SASH1, PHF14, MATN3, HTR3A, VPREB3, HOXB7, ITGA1, PDZD2, ATAD2, SH3PXD2B, CALB2, CD93, PCDH19, TMTC1, PCDHB14, ARTN, PLAU, FAM20A, HBB, AQP3, SPARCL1, PCDH17, MYO1B, EMP1, P2RY12, F2RL2, NLGN4Y, PDLIM3, TMPRSS11D, WDR5B, CHI3L2, FCRL3, ADAMTS19, FREM1, RAB37, SRPX2, P3H4, AGR3, ADH7, PAQR8, ASIC2, RRAGD, SOD2, AR, SPIC, TBC1D24, IL12RB2, KEL, CSPG4, KLHL14, TMEM65, GSDME, SERPINE2, SOX8, PRSS23, SLC10A4, CD1C, ISG15, PCDHB10, ACHE, STXBP6, KLK13, CD300LG, WNT2, CYP1B1, EPS8, NANOS1, ITM2A, FCRLA, CSGALNACT1, C12orf56, PRR4, UBL3, PANX3, CNGA1, COL13A1, CNTLN, ADGRV1, SLC7A10, COL12A1, CPE, MELTF, EPHA10, RIN2, LYZ, BLNK, WNT2B, KRT13, COL5A2, KNTC1, CRABP2, ST14, MYH11, SH3PXD2A, TMEM156, CNST, CEMIP, MMP11, SLC13A4, CDH12, IL11, SH3KBP1, DGCR8, P2RX5, NDFIP2, COL5A1, CLIC6, STX7, GALNT16, ENPEP, FKBP10, RADX, SERPINB11, LMO2, SERPINB2, MAL, DTX1, LPXN, ABCA4, CDC42BPA, CNN1, PPP1R1A, CACHD1, ATP12A, CA2, CSRNP1, PTGFRN, FOXJ1, MEST, S100A9, CAPN14, CYP3A7, KCNK15, DNASE1L3, KLK11, CEACAM5, CFHR4, PLAC1, EPS8L2, FUT7, GALNT15, TGFB3, DGKG, TCF7L2, INPP5D, TCL1B, OGN, ENDOU, GJB7, RAC2, CCNG2, PARP14, ZNF185, FOLR3, IGF1R, TMEM44, EREG, NCR3, BCL2A1, XRN1, PCDHB2, MMP10, MAP1B, TCL1A, NDRG1, NUAK1, TBL1XR1, CRYM, GPD1L, CLDN10, IL2RG, SERP2, MTDH, CDC14A, ITGA6, LYPD3, FCRL4, S100B, LCE3D, TMTC3, SESN3, RLIG1, SEC61A1, GBP5, CYP11A1, SMC1B, MS4A5, RGN, SCNN1A, CRNN, THBS2, RHOD, RUBCNL, UGGT2, DNAH8, SGPP1, SULF1, SLC14A2, TNFAIP6, MESP1, PLCE1, NKX6-2, KRTAP4-1, COL1A1, FHL1, SLC4A10, VPS4B, CACNA2D3, NR4A2, MS4A1, TNFSF10, TP53INP2, LUM, ARHGDIB, P4HA1, ISL1, DOCK8, RIC3, RCSD1, RDH10, SPINK5, ALDH3A1, COBL, GSG1, RTP4, LRP12, PHTF1, ATP2C1, CPA4, AQP5, C7, NIPAL3, TENT5A, COL4A1, TRIM6, MEF2B, TEX55, CEP15, INHBB, GNA14, NOX4, TENM4, CD37, F2R, ADGRF5, CAMK2N1, PRRT3, PCSK2, SOCS3, TDO2, TMEFF1, LAPTM5, SLC32A1, COLEC11, TAC4, CPA6, MUCL1, DIP2B, SERPINA9, MTUS1, LCP1, ABLIM1, APOD, DIO1, HS3ST1, ZNF365, PKIB, PRKCB, FAM107B, GPRC5D, FNDC4, CFP, HPGD, GPR161, CORO1B, SYT8, BCAS1, KCNMA1, PTPRCAP, TSPAN15, MMP1, PDCD1, IFIT3, BDNF, ZNF780B, ACVR1C, ZNF8, NEFL, KRT15, SYNE2, ERBB4, KRT19, TRIM45, TNNC2, VCAN, CLIC3, ANK1, STAT1, SLCO1B3, NETO2, FSCN1, SIX4, TTYH1, SLC5A5, UTY, ETS2, SYTL4, CD109, PRDM13, BNC1, E2F7, CDKN1C, OR52N5, LGALS1, SOX4, CLDN7, CD1D, NCOA7, ANXA1, RND3, EPHA4, COCH, SERPINB7, CYP3A5, GASK1B, HOXA5, PRR16, SNAI2, HBS1L, ART4, ZFP36, DNAH17, GABRP, PTGIS, TREM2, BLK, CLXN, PXDN, IL17RB, EPS8L1, MAPK13, FBXO11, PRKACB, COL24A1, IL18, FA2H, BEND5, ECM1, CDKN2AIP, ZNF682, MYEOV, FAM111B, FOXD2, STK39, PPP1R3C, ZNF135, LRRCC1, TRAPPC1, SPRR1A, CD1A, COL1A2, ASPN, BCL6B, HPSE, LAMB1, CASK, SENP5, LAMC2, ZNF311, BPGM, HOXC13, GPM6B, SEPTIN4, TPPP3, BLZF1, DRAM1, BARX2, APLN, HYOU1, GCNT3, KLK5, FSTL4, VMA22, KLHL29, ZNF469, SMPD3, STK31, PLOD2, C1orf116, COXFA4L3, IFNE, HSPB8, TMT1A, PSORS1C2, BST2, SH3BGRL2, YOD1, NMU, IGF2BP2, UPP1, TNNI2, TGFA, GDF10, NUCB2, NDRG2, HERC5, MECOM, DUX3, COL6A3, POU2F2, PFN2, FOLH1, ACVR1, CRIP1, POLQ, RBP1, CD19, ECHDC3, ABCA8, HOXD11, DRC11, GBP1, CRYAB, NUP62CL, UPK3B, VGLL1, RPRM, TGM1, GADD45B, NCF4, COL4A2, H3C4, ATP1A2, IL36A, APOL1, GLI2, SLCO1A2, CARD18, BAHCC1, ESM1, CTHRC1, RCN1, LYPD2, ACP3, TJP1, SCGB1A1, ZBTB10, CFAP251, AGPAT4, KAT2B, EHD3, NLRP2, ATP6V0A4, GOLM1, GALNT4, GUCY1A2, B3GALT5, ADAM23, AADAC, MSX2, HLA-DOB, SYNGR1, MYBPC1, SERPINB1, LPCAT1, CMTM7, ZSCAN18, MALL, PTHLH, UGT2B7, IGF2BP3, PIP4K2B, SBSPON, CD36, ZNF790, TGIF1, GDPD3, UBXN10, DRC10, HENMT1, SERPINE1, DDX3Y, CPT1C, EDIL3, GDA, ANGPT2, SCEL, PSG5, ARMC2, IL1RN, PTN, COTL1, PDGFRB, CEACAM1, ITGA9, PIGX, AFF3, SORBS2, NEBL, CXCL8, ACKR3, GRHL2, MISO1, PCDH9, ELL3, CX3CR1, KLK8, STATH, VPS25, KANK2, ABCA13, TSPAN33, CLDN4, GAPT, ANKRD50, GMDS, CDH3, IGFBP5, CENPF, SLFN13, TTN, TUBB2B, COL16A1, DPT, ALDH2, KCNJ8, SLC71A2, KIF26B, FCGR1A, OR5M8, ITGA11, SCARA5, SLC16A10, EPGN, SLURP1, SERTAD2, BTK, ADGRF1, SHOX2, LRRC32, IL23A, TSPYL5, PSCA, HEPH, PSAPL1, SEMA3C, TM7SF2, MYO1A, PGCKA1, PRSS3, DMXL2, PPEF1, PDP1, HILPDA, GABRE, RAG1, ZNF257, ST3GAL4, CR1L, TPBG, WFDC1, STC2, RNF32, IGFBP3, P4HA3, EIF2AK2, CSTA, SPARC, ARAP3, HOPX, KRT4, CHST6, PLSCR4, DST, GDPD2, LHX2, MDK, HSD17B6, PDPN, POSTN, LAMA3, FANCM, IFI44, IER5L, UBAP2L, FOSB, USP37, ABCC5, S100P, HEY2, TGM3, CLEC3B, ABLIM3, S100A16, ARFGEF3, LOXL2, MB, PDLIM2, KRTAP19-1, TREML2, GOLIM4, CD79B, CDH11, MTAP, SNX9, GLP2R, ADIPOQ, SELL, PTK6, NOS1AP, BFSP2, TRIM13, ESRRG, TMEM154, CYP4F11, SOX11, CRTAC1, ELOVL1, FGFBP1, ZNF367, MUC5B, PALMD, CALB1, FAT1, LY86, ADAM12, PAX9, ANTXR1, CDKN2A, IGFBP6, TTC9, CALCRL, PIM1, OAS2, ARL13B, COL7A1, TNC, BTN2A2, PNKD, KIRREL2, IMPA2, FN1, MFNG, CRISPLD1, VTCN1, AIF1L, ADAMTS4, MXD1, CARD11, IFITM3, FOXRED2, RAB15, RFK, HTRA1, ADAMTS2, CD22, ATP2A1, ROR1, RSAD2, CELSR3, LRFN5, ARRDC4, SLC6A4, NIBAN3, RFC4, CD83, NEO1, CAPN6, SPP1, SRPX, SCHIP1, ACSL6, COX7A1, MUC20, CRCT1, UBA6, ACAN, UPK1B, MAB21L4, ENAH, GCKR, HMGCS1, SLC16A1, SLC16A2, RCN3, KIF16B, AGR2, VIT, PLEKHG4, SCG2, PCDHA1, SLC24A3, ZNF404, NDN, PIK3R3, TNFRSF18, PROCR, C22orf23, ACAA1, GNB4, FEZ1, MYO5B, ANKRD24, ZDHHC13, CBR3, ABAT, AICDA, ADGRG5, TFF3, ADGRL3, PRSS2, FZD6, AZGP1, COL6A1, PLAGL1, ADRB2, HK2, SPIB, SLC27A6, S100A8, PHLDB2, CEACAM7, ACTA1, UPK1A, MFAP2, TRPM6, MBD2, LRPAP1, TLX2, LRATD2, OASL, GPNMB, MMP9, NLRC3, FCGR3A, TRPM2, FBLIM1, ANOS1, TCN2, DUSP5, SULT2B1, DOCK3, MNT, XAF1, PGD, ZBED2, FAP, SHROOM3, INSR, DHRS9, CCL2, GNG8, COL6A2, NID1, MGLL, CLU, NEIL1, CCNE2, AGER, CRIP2, SCG5, PPP2R3A, SPINK6, KRT23, ARL17A, MAPK8IP2, ERO1A, MPZL3, EXPH5, ADGRG2, TSPAN8, FAM107A, HTR1E, PRICKLE4, IFT57, ITPRID2, DCBLD1, GPR4, MYRIP, HPCAL4, EGFL6, PADI1, PCED1B, ADRA1B, ZNF229, BANK1, NAPSA, RGS9, LPIN1, SLC35F2, PDE6B, GLIS1, LY6D, SH2D6, RRAD, COL8A1, PIP, LCN2, RNF217, NES, ZIC1, CAMK2B, RABGAP1L, KANK1, DNMT3B, CRISP3, SCG3, AMOTL2, INPP5A, TMOD3, STRIP2, CR2, TRPC6, SSX5, NUAK2, GPX3, BRCA2, H1-1, IQGAP3, AKR1C1, HVCN1, PHACTR1, RAB33A, A2ML1, DPY19L4, C2CD4B, TRAM2, NAPEPLD, TNN, GPR137, TSPAN32, ARC, CGNL1, MBOAT2, SOAT1, CD24, MYBL1, CDO1, IVL, PSG7, ITGB4, MYH2, FARP1, COL15A1, GAD1, ZFP64, PCDH8, HTRA3, PKDREJ, CYP3A4, KNCN, P2RX2, HOXA7, F3, XPR1, COL10A1, PIK3CG, AHNAK, ENPP1, MYL1, C1QTNF6, LRRC15, PMEPA1, IRX4, SLC35G2, STRN3, RSRC1, TMEM260, CTSK, ARK2N, MMP12, BEX3, BACH2, CLEC2B, SH3TC2, KRT80, EPCAM, DLX4, MAGEA4, ZFP28, IL1A, PLPP4, SIPA1L3, SPAG9, UPRT, CDC42BPB, ATP1B3, TCP11L2, SNCG, SLC35F3, ZDHHC19, RHOBTB1, SOST, USP6NL, SERPINB6, LMO7, HOXA9, PIP4K2A, GREM2, EPPK1, THADA, VSIG2, ENTREP1, SLC22A4, PLAT, CGAS, IFI6, LCE2A, CORO1A, NOTCH3, TENT5B, HOXA10, MCM4, KCTD12, FCRL1, NRP2, ASTN2, GCSAM, PPIL6, RNASE7, CPVL, FNBP1L, TOX, PPL, GPAM, HOXD10, NAV1, LYPD1, EHD1, PLXND1, SLC16A14

Column: Supplementary_Data3.xlsx-Sheet_1-Unnamed_1
Caption: markers and validated markers that are associated with DEGs using the Interacti-Venn website (interactivenn.net/; **Table SIII**)  Venn diagrams of HNSCC and ferroptosis markers
Genes (77): ATF4, SESN2, GDF15, PLIN4, MAPK14, DRD4, RPL8, SLC7A11, IL33, HBA1, ALOX15, ATF3, ATP6V1G2, CXCL2, SELENOS, RELA, EIF2S1, UBC, HSD17B11, SLC7A5, HNF4A, KLHL24, IREB2, SLC2A6, SLC2A3, ZNF419, HAMP, PRDX1, YWHAE, MAFG, PSAT1, CAPG, NOS2, SLC3A2, OXSR1, HIC1, TRIB3, BNIP3, LURAP1L, SLC2A14, HAVCR1, EIF2AK4, FTL, RIPK1, MAP3K5, NCF2, ZFP69B, DDIT3, ANGPTL7, XBP1, VLDLR, ACSF2, SLC1A4, TXNIP, SETD1B, SP1, GPT2, HERPUD1, ELAVL1, AURKA, SRXN1, CBS, HMOX1, IL6, ALB, ATP5MC3, NGB, ALOX5, STMN1, TUBE1, TFAP2C, AGPAT3, ARRDC3, HMGB1, SLC2A12, STEAP3, LRRFIP1

Column: Supplementary_Data3.xlsx-Sheet_1-Unnamed_3
Caption: markers and validated markers that are associated with DEGs using the Interacti-Venn website (interactivenn.net/; **Table SIII**)  Venn diagrams of HNSCC and ferroptosis markers
Genes (10): DUSP1, GPX2, SLC2A1, TSC22D3, MMP13, ALOX12, RGS4, MT3, DDIT4, VEGFA

Column: Supplementary_Data3.xlsx-Sheet_1-Unnamed_5
Caption: markers and validated markers that are associated with DEGs using the Interacti-Venn website (interactivenn.net/; **Table SIII**)  Venn diagrams of HNSCC and ferroptosis markers
Genes (5): HSPB1, SLC40A1, GPX4, PTGS2, NFE2L2

Column: Supplementary_Data1.xlsx-工作表_1_-_Correlation_analysis-Table_SI_Correlation_analysis_between_verified_targets_of_ferroptosis
Caption: Search Tool for the Retrieval of Interacting Genes and proteins (STRING) database (string-db.org/) (13) (**Table SII**)  Protein-protein interactions of ferroptosis markers
Genes (9): TF, GPX4, SLC40A1, HSPB1, NFE2L2, TFRC, PTGS2, CHAC1, FTH1
